Paper: PMC13619628
Gene lists read by software from the paper's tables and supplementary files (Rummagene). Names were converted to human gene symbols, whatever the organism studied; row order is not kept.

Column: 41467_2026_77702_MOESM1_ESM.pdf-19-Alternative_Nomenclature
Genes (12): ANG AR CCL2 CCL3 CXCL8 DPP4 FGF1 FGF2 FGF7 PF4 PTX3 TF
